Paper: PMC3962404
Gene lists read by software from the paper's tables and supplementary files (Rummagene). Names were converted to human gene symbols, whatever the organism studied; row order is not kept.

Column: pone.0092468.pdf-1-Gene
Genes (6): ACE, ADD1, AGT, GRK4, HSD11B1, SCNN1G

Column: pone.0092468.s001.doc-0-Gene
Caption: **Table S1**  SNP characteristics. Detailed information about the 193 SNPs used in analysis.(DOC)  Click here for additional data file
Genes (5): ACE, ADD1, ADRB2, AGT, AGTR1

Column: pone.0092468.s001.doc-1-Gene
Caption: **Table S1**  SNP characteristics. Detailed information about the 193 SNPs used in analysis.(DOC)  Click here for additional data file
Genes (8): AGTR1, APLNR, BDKRB1, BDKRB2, CYP11B1, CYP11B2, CYP3A5, EDN1

Column: pone.0092468.s001.doc-2-Gene
Caption: **Table S1**  SNP characteristics. Detailed information about the 193 SNPs used in analysis.(DOC)  Click here for additional data file
Genes (7): GNB3, GRK4, HSD11B1, KLK1, LNPEP, NOS3, NPR3
